Paper: PMC10101030
Gene lists read by software from the paper's tables and supplementary files (Rummagene). Names were converted to human gene symbols, whatever the organism studied; row order is not kept.

Column: spectrum.04239-22-s0001.xlsx-Fig5B-P_values
Genes (6): IL17F, IL17A, IL6, IL5, IL9, IL4
